Paper: PMC11827206
Source: Rummagene, which extracts columns of genes from supplementary tables. Genes are given as human symbols even where the study used another organism, and not in the table's order.

Column: 12967_2025_6164_MOESM2_ESM.docx-0-ID
Genes (17): PSMD1 RPS13 RPS15 RPS16 RPS17 RPS18 RPS19 RPS20 RPS21 RPS23 RPS24 RPS25 RPS26 RPS27 RPS28 RPS29 RPS5
